Paper: PMC10902150 (part 2 of 2)
Gene lists read by software from the paper's tables and supplementary files (Rummagene). Names were converted to human gene symbols, whatever the organism studied; row order is not kept.

Column: Table4.xlsx-C_RH_vs_Control_3_genes-Gene_id
Genes (1864): AADACL2, AADACL4, AAGAB, AAMP, AARS1, AASDHPPT, AATF, ABCB7, ABCC5, ABCD3, ABCE1, ABCF2, ABCF3, ABHD11, ABHD14A, ABHD15, ABHD4, ABITRAM, ABT1, ACAA1, ACAA2, ACADL, ACADSB, ACADVL, ACAT1, ACBD3, ACBD5, ACO1, ACO2, ACOD1, ACOT13, ACOT8, ACOX3, ACP6, ACSBG1, ACTA2, ACTR6, ACTR8, ADAMTS16, ADAMTSL4, ADARB1, ADAT1, ADPRM, ADRA1A, ADSS2, AFG1L, AGGF1, AGTRAP, AGXT, AHCY, AIDA, AIF1, AIFM1, AIMP2, AK9, AKAP9, AKR7A2, AKT1, ALDH1A1, ALDH4A1, ALDH5A1, ALDH7A1, ALDOB, ALG12, ALG3, ALG6, ALKBH1, ALKBH8, AMD1, ANAPC1, ANAPC2, ANKLE2, ANKRA2, ANKRD16, ANKRD31, ANKRD49, ANKRD66, ANKS1A, AOAH, AP1AR, AP1G1, AP2A2, AP3B2, AP4B1, AP5S1, APEX1, APEX2, APH1A, APIP, APOB, APOH, APRT, AQP4, ARCN1, ARF1, ARF6, ARFGEF1, ARHGAP12, ARHGDIA, ARID3B, ARL1, ARL14EP, ARL2BP, ARL3, ARL5A, ARMC3, ARPC2, ARPC5, ARRDC3, ARRDC4, ARSB, ARV1, AS3MT, ASAH1, ASB3, ASCC2, ASPG, ATAD1, ATAD2, ATAD3A, ATF3, ATF5, ATG12, ATG14, ATG3, ATG4B, ATG7, ATP11B, ATP13A1, ATP1A1, ATP5F1C, ATP6AP2, ATP6V0A1, ATP6V0B, ATP6V0C, ATP6V1A, ATP6V1B2, ATP6V1E2, ATP7B, ATPAF2, ATXN3L, AXDND1, AXIN1, B9D1, B9D2, BABAM1, BABAM2, BACE2, BAG2, BAG3, BAMBI, BAZ1A, BAZ1B, BBS5, BCAS2, BCAS3, BCL2A1, BCL2L1, BCOR, BDH1, BECN1, BEND3, BIRC2, BIRC5, BIRC6, BLMH, BLOC1S1, BLOC1S2, BLOC1S4, BLOC1S5, BLVRB, BNIP3, BRD3, BRD8, BRF2, BRIX1, BRMS1L, BRSK1, BTRC, BUD13, BUD23, BUD31, BYSL, C1D, CA7, CAAP1, CADPS2, CAMK1, CAND1, CAP1, CAPS, CARF, CARHSP1, CARS1, CASK, CASP8, CASP9, CBFB, CBS, CBX6, CC2D2A, CCAR1, CCDC112, CCDC124, CCDC137, CCDC138, CCDC14, CCDC15, CCDC17, CCDC171, CCDC174, CCDC175, CCDC191, CCDC22, CCDC34, CCDC57, CCDC93, CCNB1IP1, CCNB2, CCND3, CCNE1, CCNG1, CCT5, CCT8, CD180, CD63, CDA, CDC123, CDC16, CDC20, CDC25B, CDC37, CDC40, CDC42, CDC5L, CDK5RAP3, CDKN1C, CDO1, CEBPG, CEBPZ, CEL, CENATAC, CEP95, CERK, CES5A, CFAP263, CFAP36, CFAP43, CFAP57, CFP, CH25H, CHCHD1, CHCHD3, CHCHD4, CHD1, CHD8, CHI3L1, CHID1, CHMP1B, CHN1, CHPF2, CHST11, CHSY1, CISD2, CKMT2, CLASP1, CLASRP, CLCC1, CLCN3, CLCN6, CLEC12B, CLIP1, CLNS1A, CLPB, CLPTM1, CLPX, CLYBL, CMPK2, CNKSR3, CNOT1, CNOT3, CNPY2, CNTLN, CNTROB, COA8, COG2, COG3, COG5, COG6, COG8, COL12A1, COL4A1, COMMD1, COMMD7, COMMD9, COPA, COPB1, COPG2, COPS5, COQ10B, COQ3, COQ6, COQ7, COX15, COX16, CPE, CPNE8, CPQ, CPSF1, CPT2, CPVL, CRADD, CRB2, CREB1, CREBL2, CRISP2, CROCC, CRTAC1, CRY1, CRYAB, CRYZ, CS, CSAD, CSK, CSKMT, CSMD1, CTH, CTR9, CTSB, CTSC, CTSO, CTSZ, CTU2, CUL2, CUL4B, CUTC, CWC22, CWC25, CWH43, CYB5A, CYB5D2, CYB5R4, CYCS, CYP11A1, CYP17A1, CYP27B1, CYP3A4, DARS2, DCAF11, DCAF13, DCAF4, DCAKD, DCST1, DCTD, DCTN2, DCTPP1, DDC, DDO, DDRGK1, DDX10, DDX19A, DDX20, DDX21, DDX31, DDX4, DDX42, DDX46, DDX54, DDX56, DEAF1, DEDD, DEF6, DEF8, DELE1, DERL1, DGAT2, DHCR7, DHDDS, DHODH, DHRS11, DHX33, DHX34, DHX37, DIABLO, DIO3, DIS3L, DISP1, DIXDC1, DLAT, DLC1, DLD, DLGAP4, DMTF1, DNAH7, DNAJA1, DNAJB11, DNAJB13, DNAJB4, DNAJC11, DNAJC2, DNAJC21, DNAJC24, DNAJC3, DNAJC4, DNAJC7, DNAJC8, DNASE2B, DNMBP, DNPEP, DNTTIP2, DOCK10, DOCK9, DOHH, DPAGT1, DPH1, DPH5, DPH7, DPM1, DPP3, DPY19L3, DPY30, DPYS, DR1, DRAM1, DRG2, DUOX1, DUSP11, DUSP3, DUSP4, DUSP6, DYNC2I2, DYNC2LI1, DYNLT2B, EAF1, ECI2, ECPAS, EDAR, EEF2, EEF2KMT, EEFSEC, EGLN1, EHD1, EIF2AK1, EIF2AK4, EIF2B1, EIF2B3, EIF2B5, EIF2D, EIF2S3, EIF3B, EIF3E, EIF3G, EIF3I, EIF3J, EIF3K, EIF3L, EIF4E, EIF4E2, EIF4G2, EIF4G3, EIF5, EIF5B, EIF6, EIPR1, ELAC1, ELF2, ELF3, ELK3, ELL, ELL2, ELOB, ELOVL7, ELP1, ELP2, ELP5, EMC10, EMC2, EMC4, EMG1, EMILIN2, EML5, ENOX2, ENTPD1, ENTPD5, ENY2, EPC2, EPN2, ERAL1, ERCC6L2, ERG, ERGIC2, ERP44, ESRRG, ETF1, ETFA, EWSR1, EXD3, EXOC4, EXOSC1, EXOSC3, EXOSC6, EXOSC8, EZH1, F13A1, F2, FAAH, FADD, FADS1, FADS6, FAH, FAHD1, FAIM2, FAM114A2, FAM13C, FAM151B, FAM177A1, FAM185A, FAM204A, FAM32A, FAM89B, FANCB, FANCD2, FAR2, FARSA, FARSB, FASLG, FASTKD1, FAT4, FBH1, FBXL13, FBXL17, FBXL20, FBXO2, FBXO22, FBXO28, FBXO36, FBXO38, FBXO4, FBXO7, FBXO8, FBXW2, FBXW4, FBXW8, FCER2, FCN3, FDXACB1, FGFR1OP2, FHDC1, FHIP2A, FHOD3, FKBP2, FKBP4, FKBP8, FLAD1, FLI1, FLII, FLNC, FLOT2, FLRT1, FMO5, FNDC3B, FNTA, FOCAD, FPGS, FRA10AC1, FRAS1, FRMD4B, FSD2, FST, FTSJ1, FUBP1, FUOM, FUT1, FYRD1, FZD10, FZR1, G3BP2, GADD45A, GADD45B, GADD45G, GALE, GALM, GAN, GANC, GAR1, GARNL3, GATA3, GATAD1, GATB, GBA1, GBF1, GBP6, GCC2, GCNT1, GDAP2, GDPGP1, GEMIN6, GET4, GFER, GFUS, GGH, GGNBP2, GIGYF2, GK5, GLB1L, GLE1, GLO1, GLRX3, GLT8D1, GLUD1, GLYR1, GMDS, GMPPB, GNA11, GNAT3, GNL1, GNL3, GNPTG, GNS, GOLGA2, GOLGA5, GOLGA7B, GOPC, GORASP2, GOT1, GOT2, GPAA1, GPATCH1, GPATCH3, GPATCH4, GPKOW, GPN1, GPN3, GPT2, GPX7, GRHPR, GRPEL1, GRWD1, GSE1, GSTM4, GSTP1, GTF3C2, GTF3C3, GTF3C5, GTPBP3, GTPBP4, GTPBP6, GUCD1, H1-0, H2BC3, HACL2, HADH, HADHA, HADHB, HAGH, HARS1, HAT1, HAUS6, HCRTR2, HDAC8, HDLBP, HEATR3, HEATR5B, HEBP2, HECTD1, HEPH, HERPUD1, HEXB, HEXD, HGD, HGH1, HHEX, HIBCH, HIF1AN, HIRA, HMBS, HMCN1, HMGB2, HMGCLL1, HMGCS1, HNF4A, HNRNPD, HNRNPK, HNRNPLL, HNRNPUL1, HP1BP3, HPSE, HS3ST5, HSD17B4, HSD17B6, HSF2BP, HSP90AA1, HSP90B1, HSPA14, HSPA4, HSPA4L, HSPA9, HSPB1, HSPBAP1, HSPD1, HSPE1, HSPG2, HTATIP2, HTATSF1, HTR1D, HYOU1, IAH1, ICE2, IDH1, IDH2, IDH3B, IFI44, IFIH1, IFRD1, IFT27, IFT46, IFT57, IFT74, IFT80, IGHMBP2, IL16, IL31RA, IMMP1L, ING3, ING5, INTS10, INTS12, INTS6, INTS7, INTS9, IPO7, IPO9, IRF1, ISG20L2, IST1, ITFG1, ITGA11, ITGA9, ITGB1BP1, ITGB1BP2, ITIH4, ITPA, ITPKA, ITSN2, JMJD6, JTB, KANK3, KANSL1, KARS1, KAT2A, KAT5, KATNA1, KAZN, KCNA1, KCNAB3, KCNC4, KCTD14, KCTD6, KDM4B, KDM5A, KDM6A, KDM8, KHDRBS3, KIF5B, KIF6, KIFBP, KIT, KITLG, KLF10, KLF12, KLF5, KLHDC2, KLHDC8A, KLHL11, KLHL13, KLHL24, KLHL26, KLHL27, KLHL35, KLHL36, KLHL38, KLHL41, KMT2E, KPNA3, KPNA6, KPNB1, KPTN, KRI1, LACC1, LAMC1, LAMP1, LAMTOR1, LAMTOR2, LANCL1, LANCL2, LAP3, LARP1, LARP7, LARS1, LARS2, LAS1L, LDLR, LDLRAP1, LENG1, LEO1, LETM1, LFNG, LGALS8, LGMN, LIG4, LIMA1, LIN9, LIPT1, LONP1, LONRF2, LRBA, LRIT1, LRP12, LRPPRC, LRR1, LRRC66, LRSAM1, LSG1, LSM10, LSM12, LTV1, LUC7L, LYAR, LYG2, LZTR1, MAB21L1, MAB21L3, MACF1, MACROD1, MAD2L2, MAMDC4, MAN2B1, MANF, MAP1LC3C, MAP2K1, MAP3K1, MAPDA, MAPK11, MATN1, MATN2, MAU2, MAX, MB21D2, MBD5, MCC, MCM3AP, MCOLN2, MCRS1, MDH2, MDM2, MED12L, MED14, MED15, MED16, MED19, MED22, MED26, MED27, MED28, MED29, MED4, MED8, MEMO1, MEST, MET, METAP1, METTL13, METTL21A, METTL25, METTL25B, METTL9, MFSD1, MGAT4B, MGAT4C, MGMT, MGST3, MIB2, MID1, MIDN, MIF, MIIP, MINDY3, MINDY4, MIOS, MIOX, MKX, MLH1, MLST8, MLX, MLXIP, MLYCD, MMAB, MMACHC, MME, MMP1, MMP13, MMS19, MMUT, MOCS2, MOGS, MON1B, MON2, MORC2, MORF4L2, MORN1, MOSPD1, MPEG1, MPHOSPH10, MRC1, MRE11, MRM1, MRPL1, MRPL10, MRPL12, MRPL15, MRPL17, MRPL2, MRPL20, MRPL21, MRPL22, MRPL24, MRPL30, MRPL37, MRPL4, MRPL45, MRPL46, MRPL47, MRPL49, MRPL51, MRPL55, MRPL9, MRPS10, MRPS11, MRPS16, MRPS17, MRPS18A, MRPS23, MRPS28, MRPS30, MRPS33, MRPS34, MRPS6, MRTO4, MSH5, MSL1, MSN, MSRB2, MSRB3, MSTO1, MTAP, MTFR1, MTHFD1, MTMR14, MTMR3, MTR, MTREX, MVD, MVP, MXRA5, MYC, MYCBP, MYCBP2, MYD88, MYEF2, MYL9, MYLIP, MYO1C, MYO5B, MYSM1, NAA35, NAA40, NAAA, NAALAD2, NABP1, NACC2, NAMPT, NAP1L1, NAPA, NAPG, NARS1, NARS2, NCAPD3, NCBP1, NCEH1, NCLN, NCOA4, NDRG1, NDUFA9, NDUFAF5, NDUFAF7, NDUFB2, NDUFS1, NDUFS2, NDUFV1, NDUFV3, NEDD4L, NELL1, NFE2L1, NFIC, NFKB1, NFS1, NHEJ1, NHLRC2, NHLRC4, NID2, NIF3L1, NIFK, NIP7, NISCH, NKAP, NLE1, NME1, NME6, NOA1, NOC4L, NOL12, NOL8, NOL9, NOP14, NOP2, NOP56, NOTCH3, NOTO, NOX4, NPC2, NPHP4, NPHS1, NPLOC4, NPRL3, NR0B2, NR2C2AP, NRF1, NSFL1C, NSRP1, NSUN5, NSUN6, NTAN1, NTAQ1, NUBP2, NUBPL, NUCLEOLIN, NUDCD1, NUDT19, NUDT5, NUDT9, NUGGC, NUP107, NUP133, NUP160, NUP188, NUP214, NUP35, NUP42, NUP43, NUP50, NUP54, NUP62CL, NUP88, NUS1, OAS2, OAS3, OAT, OGFOD1, OGT, OIT3, OLAH, OPA1, OPA3, OSBPL10, OSBPL1A, OSGIN2, OSR2, OSTC, OSTF1, OVCA2, OXCT1, P4HA2, P4HB, PABPC1, PAGR1, PAH, PAICS, PAK1, PAN2, PAOX, PAPSS2, PARG, PARL, PAXBP1, PCCB, PCDH9, PCGF6, PCID2, PCK1, PCNA, PCSK2, PCTP, PCYOX1L, PDAP1, PDCD2, PDCD2L, PDCD6, PDCD7, PDHB, PDIA3, PDIA5, PDP1, PDRG1, PDSS1, PDSS2, PEAR1, PELO, PELP1, PEMT, PER1, PES1, PEX10, PEX14, PEX26, PFDN2, PFDN4, PFDN5, PGAM2, PGD, PGGT1B, PGLYRP2, PGM1, PGM2, PGPEP1, PGS1, PHAX, PHF12, PHF14, PHF21A, PHYH, PICK1, PIGC, PIGS, PIGX, PIH1D1, PIK3C3, PIK3R4, PIKFYVE, PIM1, PINX1, PIP4P2, PIR, PISD, PITRM1, PIWIL1, PKM, PLA2G12A, PLA2G15, PLA2G1B, PLA2G4A, PLAA, PLCXD3, PLG, PLGRKT, PLIN2, PLPP3, PM20D2, PMS2, PNLDC1, PNN, PNPLA6, POFUT2, POFUT4, POGZ, POLD1, POLD2, POLD3, POLR1C, POLR1E, POLR1H, POLR2A, POLR2B, POLR2D, POLR2J, POLR2M, POLR3C, POLR3D, POLR3GL, POMGNT2, POP1, POP4, POP7, POR, PPAN, PPAT, PPIB, PPIF, PPME1, PPP1CB, PPP1R10, PPP1R21, PPP1R8, PPP2R1B, PPP4R3A, PPP6C, PPWD1, PRCC, PRDM10, PRDM4, PRDM9, PRDX4, PRKAA2, PRKACB, PRKAR1B, PRKCSH, PRKD1, PRKG1, PRKRA, PRMT3, PRMT5, PRMT9, PROS1, PRPF19, PRPF3, PRPF6, PRPS2, PRRC1, PRRC2A, PRRT1, PRSS12, PRUNE2, PSAP, PSAT1, PSMA2, PSMA8, PSMB5, PSMB7, PSMC3, PSMC4, PSMD1, PSMD13, PSMD2, PSMD3, PSMD7, PSMD8, PSMD9, PSMF1, PSMG1, PSTPIP1, PTGR3, PTGS2, PTK2, PTP4A1, PTPN23, PTPN4, PTPRA, PTPRZ1, PTRH1, PUF60, PUM3, PUS10, PUS7, PWP1, PXDN, PYM1, PYROXD1, QDPR, QRSL1, QTMAN, R3HDM1, R3HDM4, RAB11A, RAB1A, RAB21, RAB26, RAB3GAP1, RAB3GAP2, RAB6B, RAB7A, RAB9B, RABAC1, RABEPK, RABGEF1, RAC1, RAD54L, RALGAPA1, RANGAP1, RANGRF, RAP1GAP2, RASSF1, RASSF2, RB1CC1, RBBP6, RBBP9, RBCK1, RBM27, RBM28, RBM34, RBM39, RBM48, RBM8A, RBMXL3, RCAN2, RCCD1, RCOR1, RECQL, REEP2, RELN, REV1, REXO4, RFC3, RFC4, RFC5, RFK, RGN, RGS14, RHBDD1, RHBDF1, RHOA, RHOG, RIDA, RINT1, RMDN1, RMI1, RNASEH2B, RNASEK, RNF10, RNF113A, RNF13, RNF144B, RNF168, RNF185, RNF19A, RNF19B, RNF213, RNF217, RNF220, RNF31, RNF32, RNF39, RNF41, RNMT, RNPC3, RNPEP, ROBO1, ROGDI, RPAIN, RPAP2, RPGR, RPL11, RPL13, RPL14, RPL17, RPL18, RPL19, RPL24, RPL28, RPL32, RPL34, RPL36, RPL36A, RPL5, RPL6, RPL7A, RPL8, RPLP2, RPN1, RPP40, RPRD1B, RPS10, RPS11, RPS16, RPS18, RPS20, RPS24, RPS25, RPS26, RPS27A, RRAGB, RRP15, RRP36, RRP7A, RRS1, RSAD2, RSL1D1, RSL24D1, RSRC1, RTEL1, RTF1, RTKN2, RUNDC3B, RWDD2B, RWDD3, RXRA, SAA1, SACM1L, SAE1, SAMD1, SAMHD1, SAMM50, SAP30BP, SART3, SAXO6, SAYSD1, SBDS, SBNO1, SCD, SCO1, SCYL3, SDAD1, SDC1, SDCBP, SDCCAG8, SDF2L1, SDHA, SDHAF2, SDHC, SDHD, SDR42E1, SDS, SEC11A, SEC13, SEC22B, SEC23IP, SEC24A, SECISBP2L, SEH1L, SELENON, SELENOO, SENP2, SEPHS1, SERBP1, SERGEF, SERPINA4, SERPINB6, SERPINI1, SESN1, SET, SETD4, SETD6, SETX, SF3A1, SF3B2, SFMBT1, SFMBT2, SFSWAP, SFXN1, SGTA, SH3BP5, SH3PXD2B, SH3YL1, SHTN1, SI, SIAE, SIAH1, SIK2, SIL1, SIPA1L2, SIRT2, SIRT6, SKAP2, SKIC2, SKIC3, SLC11A2, SLC16A13, SLC1A1, SLC22A15, SLC22A5, SLC25A14, SLC25A19, SLC25A20, SLC25A38, SLC25A40, SLC25A45, SLC25A46, SLC26A2, SLC26A5, SLC27A2, SLC28A3, SLC29A1, SLC30A6, SLC34A1, SLC35B1, SLC35B2, SLC38A12, SLC39A14, SLC39A6, SLC39A9, SLC3A1, SLC48A1, SLC5A8, SLC6A14, SLC6A9, SLC7A10, SLC7A7, SLC7A9, SLCO2B1, SLCO4A1, SLX4, SLX9, SMAD2, SMARCA2, SMARCA5, SMC6, SMG9, SMPD1, SMUG1, SMYD3, SMYD5, SNAP25, SNAPC1, SNAPC4, SND1, SNRNP25, SNRPA1, SNRPC, SNRPD3, SNW1, SNX10, SNX16, SNX2, SNX9, SOCS2, SOD2, SON, SOS1, SOX17, SPAG1, SPATA13, SPATA7, SPG11, SPG21, SPIDR, SPPL2B, SQSTM1, SRD5A1, SRP19, SRP54, SRP72, SRRD, SRRT, SRSF6, SSR4, SSU72, SSUH2, STAM, STAR, STARD7, STIL, STING1, STIP1, STK40, STOM, STOML2, STOX1, STRIP1, STRN3, STX18, STX1A, STX5, STX7, STXBP5, SUCLG2, SUFU, SUGP1, SULT1B1, SULT1C3, SUMF2, SUOX, SUPT7L, SURF2, SURF4, SURF6, SUSD2, SWAP70, TADA2A, TAF12, TAF6, TAF6L, TAF8, TAGLN2, TAMM41, TANC2, TAT, TATDN1, TAX1BP1, TBC1D13, TBC1D23, TBC1D31, TBCK, TBL2, TBL3, TBXAS1, TCN1, TCP1, TCP11L2, TDO2, TDP1, TDP2, TDRD3, TECPR2, TECRL, TEPSIN, TET3, TEX9, TF, TFB1M, TFE3, TFG, TFPI, THAP4, THOC5, THOC6, THOC7, THTPA, THUMPD2, THUMPD3, TIGD3, TIMELESS, TIMM22, TIMM44, TIMM50, TIMM8A, TIMP4, TINAGL1, TK1, TK2, TKFC, TLNRD1, TLR9, TM2D3, TM6SF1, TM9SF1, TM9SF4, TMA16, TMBIM6, TMC7, TMED10, TMED2, TMED3, TMEM129, TMEM138, TMEM147, TMEM203, TMEM214, TMEM231, TMEM245, TMEM33, TMEM43, TMEM62, TMEM63C, TMF1, TMOD2, TMPO, TMPPE, TMPRSS15, TMPRSS2, TMX3, TNFRSF19, TNKS, TNPO3, TNRC18, TOP1, TOP2B, TP53I11, TP53I3, TP53INP1, TPI1, TPM1, TPP2, TPPP2, TPR, TPRKB, TPT1, TRABD, TRAF2, TRAF4, TRAF6, TRAM2, TRAP1, TRAPPC4, TRAPPC5, TRIB2, TRIM2, TRIM24, TRIM32, TRMT11, TRMT2A, TRPC4AP, TRPC7, TSC1, TSC22D1, TSEN15, TSEN2, TSFM, TSG101, TSLIG3A, TSN, TSNAX, TSPAN2, TSPAN3, TSR1, TSR3, TTC1, TTC17, TTC22, TTC4, TTC8, TTI2, TTLL1, TTLL12, TTLL7, TTR, TUSC2, TXNDC15, TYW2, TYW3, TYW5, U2AF2, U2SURP, UACA, UBA1, UBA5, UBA52, UBB, UBE2D2, UBE2G1, UBE2M, UBE2T, UBE3C, UBFD1, UBL4A, UBL7, UBQLN4, UBR7, UBXN1, UBXN6, UCHL3, UFL1, UFSP2, UGGT2, UGP2, ULK3, UMPS, UNC45A, UNC50, UNK, UPF1, UPF2, UQCC1, UQCC2, UQCRC1, URI1, USF2, USH2A, USO1, USP14, USP15, USP3, USP36, USP47, USPL1, UTP11, UTP14A, UTP23, UTP25, UTP6, VAMP4, VAMP5, VAPA, VARS1, VCP, VEZT, VGLL4, VHL, VKORC1, VPS28, VPS33B, VPS39, VPS4A, VPS54, VTA1, VTI1A, VTI1B, VWA5A, WASHC3, WASHC5, WDR11, WDR13, WDR3, WDR41, WDR45B, WDR46, WDR48, WDR6, WDR70, WDR74, WDR89, WDR93, WDR97, WFDC3, WFIKKN2, WNK3, WRAP53, WRN, WTAP, WWOX, XBP1, XDH, XIAP, XPNPEP2, XPOT, XRCC6, YARS1, YEATS2, YEATS4, YIF1B, YJU2, YJU2B, YLPM1, YTHDC1, YTHDC2, YTHDF1, YY1, ZAP70, ZBBX, ZC3H18, ZC3HC1, ZC4H2, ZCCHC10, ZCCHC17, ZCCHC9, ZDHHC17, ZDHHC2, ZDHHC24, ZFAND2B, ZFAND3, ZFAND4, ZFAND5, ZFC3H1, ZFR, ZFX, ZFY, ZFYVE26, ZFYVE9, ZMYM2, ZNF335, ZNF341, ZNF407, ZNF451, ZNF511, ZNF598, ZNF622, ZNF76, ZNFX1, ZNG1A, ZNHIT2, ZNHIT6, ZNRD2, ZPR1, ZRANB2, ZRSR2, ZSCAN5B, ZZZ3

Column: Table4.xlsx-Shared_RH_DEG-gene
Genes (280): ABHD15, ACO2, ADAMTS16, ADPRM, AGTRAP, AHCY, AIF1, AIMP2, ANAPC1, ANKRA2, AP1AR, ARRDC3, ASCC2, ATF3, ATF5, ATP6V0C, ATP6V1A, BCAS3, BCL2L1, BCOR, BIRC2, BNIP3, BRD3, BRMS1L, BRSK1, BUD13, BYSL, CA7, CAMK1, CAPS, CASP9, CBFB, CCNB1IP1, CCNB2, CDC25B, CDK5RAP3, CDKN1C, CEBPG, CERK, CHCHD3, CHCHD4, CHN1, CNPY2, COG2, COG6, COL12A1, COL4A1, COPS5, COX16, CPE, CREB1, CRYAB, CS, CSKMT, CTH, CTR9, CTSB, CTSC, CWC22, CYCS, CYP17A1, DDC, DDX21, DHX37, DNASE2B, DPH1, DUOX1, DYNC2I2, EEFSEC, EHD1, EIF4E2, EIF5, ELOVL7, EMG1, ENOX2, EPN2, ETF1, EWSR1, EXOC4, F2, FAM177A1, FAM32A, FCER2, FLI1, FNTA, FRA10AC1, FYRD1, FZD10, FZR1, GADD45B, GAN, GFUS, GGNBP2, GIGYF2, GK5, GLUD1, GOT1, GPATCH1, GPATCH4, GPT2, GRHPR, GRPEL1, GTPBP6, HARS1, HCRTR2, HEBP2, HERPUD1, HGD, HIF1AN, HMGB2, HMGCS1, HNRNPD, HNRNPK, HSP90B1, HSPA4, HSPE1, IDH2, IFT57, IFT74, IFT80, INTS6, IPO7, IPO9, ITGB1BP1, ITIH4, KANK3, KAT5, KHDRBS3, KIF6, KITLG, KLF5, KLHL36, LACC1, LAMTOR1, LDLR, LFNG, LGMN, LUC7L, LZTR1, MACROD1, MAMDC4, MATN1, MB21D2, MBD5, MCC, MED15, MED27, MED29, MEST, METAP1, MGAT4C, MIDN, MINDY3, MKX, MMS19, MOCS2, MON2, MORC2, MORN1, MRE11, MRPL20, MRPL46, MTHFD1, MYC, NAA35, NACC2, NAPG, NEDD4L, NFIC, NIP7, NOTCH3, NPC2, NUP62CL, OIT3, OPA1, OPA3, PAH, PAXBP1, PCSK2, PDSS2, PELP1, PEX14, PFDN4, PHAX, PHYH, PIK3R4, POFUT2, POLD2, POLR2B, POR, PPIB, PPIF, PPP1CB, PPP1R10, PPWD1, PRCC, PRKCSH, PRKG1, PSAT1, PSMB7, PSMD2, PSMG1, PTGS2, PUS10, RAB3GAP2, RAB9B, RBCK1, RBM28, RBM39, RBMXL3, RCCD1, RFK, RGN, RIDA, RPAIN, RRS1, SAMD1, SBDS, SCD, SDAD1, SDC1, SDR42E1, SECISBP2L, SELENON, SERGEF, SLC22A5, SLC25A14, SLC25A40, SLC26A2, SLC34A1, SLC39A14, SLC7A9, SMUG1, SNAPC4, SND1, SNW1, SNX9, SPG21, SRD5A1, SRP54, SRP72, SRRT, STING1, STIP1, STRIP1, STRN3, STX18, SULT1C3, TAF6L, TANC2, TBL2, TEPSIN, TFE3, THAP4, THOC5, THOC6, TM2D3, TMEM203, TNFRSF19, TSC1, TSEN2, TSFM, TSPAN2, TTC17, TTR, TYW3, U2SURP, UBL7, UQCC2, USH2A, UTP25, WDR3, WDR46, WDR70, XBP1, YLPM1, YTHDC2, YY1, ZFAND5, ZZZ3

Column: Table4.xlsx-A_RR_vs_Control_3_genes-Gene_id
Genes (87): ACSM3, ADAMTS13, AKR7A2, ALB, ALDH7A1, AP1G1, ARL2, ATG14, ATG7, ATP5MC2, ATP6AP1, B4GALT1, BRI3, CBLN2, CDK13, CHCHD3, CHPF2, CLASP1, COG8, COX5B, CS, CSNK1A1, CTSF, CTSV, CYB5D2, CYP20A1, DARS1, DDX21, DDX3X, DHDDS, DNAJC7, DYNC1LI2, FPGS, GSS, HGF, HMGCS1, HSPB1, IDH2, KIAA1143, KLHL11, LMF1, LRRC59, MAOA, MAP2K5, MATN4, MBLAC1, MCCC2, MCM7, MDH2, MDN1, MED29, MRPL19, MYEF2, NCBP1, NDUFB3, NHEJ1, NUDT2, NXF1, PAPSS2, PCSK2, PEX19, PSAT1, PTPRT, QTRT2, RAB7A, RAN, RHOA, SAFB, SCO1, SLC10A7, SLC39A1, STRADA, STRN3, TIMELESS, TMED3, TRA2B, TRAPPC3, TRPM3, UQCC1, UQCRC1, USF2, YLPM1, ZBED1, ZFP36L1, ZFYVE9, ZNF207, ZNF804A

Column: Table4.xlsx-B_RR_vs_Control_3_genes-Gene_id
Genes (24): CCT8, COPG2, CPVL, CTSF, DDX5, FBXO4, IDH2, LSM1, MYO6, NAALADL1, NDUFB3, OLAH, PABPN1, PAPSS2, PCSK2, RPL15, RSPH4A, SEPHS1, SRRT, TINAGL1, TRA2B, TRIM45, USF2, YLPM1

Column: Table4.xlsx-C_RR_vs_Control_3_genes-Gene_id
Genes (54): ABCC5, ABCG4, ACAP2, ALDH7A1, B4GALT1, BTBD9, BUD13, CARHSP1, CASP9, CHCHD3, CIMIP2B, CLASP1, CLCA1, CNOT10, COPG2, CPVL, CTSF, DDX5, DIO3, DNMBP, DOCK10, EPHX4, EXOC6B, FBXO4, GNA11, GRN, HSD17B4, IDH2, LIN9, LSM1, MGAT4B, MRPL3, N4BP2, NCOA5, NTAN1, PABPN1, PAPSS2, PDK4, PPIF, RBBP9, RBM15, RBM41, RET, RSAD1, SCO1, SEPHS1, SLC6A13, SRD5A1, TECRL, TMEM214, TRA2B, TRAPPC3, USF2, YLPM1

Column: Table4.xlsx-Shared_RR_DEG-gene
Genes (6): CTSF, IDH2, PAPSS2, TRA2B, USF2, YLPM1

Column: Table6.docx-0-ACR
Genes (43): AIF1, BLOC1S1, CASP9, CEBPG, CRYAB, CTSC, DNAJA1, FCER2, FNTA, FOXH1, FRA10AC1, GRPEL1, HMGB2, HNRNPD, HNRNPK, HSP90B1, HSPA1A, HSPA9, HSPE1, KHDRBS3, MED15, MRPL19, MT-ATP6, MYC, NUCLEOLIN, OIT3, PDIA3, PFDN4, PIK3R4, PPAT, PPIB, PPIF, PRKCSH, PSMB7, PTGS2, RBM15, RGN, SNAPC4, SNX9, STIP1, THOC6, TSN, VKORC1
